Gene lists read by software from the paper's tables and supplementary files (Rummagene). Names were converted to human gene symbols, whatever the organism studied; row order is not kept.

Genes (14): CD163, TLR5, CXCR2, ARG1, TLR8, CD36, FCER2, MS4A4A, CXCR4, CXCR1, CCR2, TLR1, IL1R2, MS4A6A
Column: fped-08-00129.nxml--Gene_symbol
Caption: (Illumina) to examine the CpG site methylation trends of the 10 M1 and 15 M**2**  Comparison of CpG site methylation fold changes of M2 macrophage markers in healthy controls and patients with Kawasaki DiseaseCD163CXCR2IL1R2ARG1CCR2TLR1TLR8TLR5CXCR4MS4A6AMS4A4ACD36CXCR1FCER2

Paper: PMC7145949
